Gene lists read by software from the paper's tables and supplementary files (Rummagene). Names were converted to human gene symbols, whatever the organism studied; row order is not kept.

Genes (8): CD37, TNFRSF8, CD38, IL3RA, CD22, PTPRC, SDC1, CD33
Column: fimmu-13-911080.nxml--Ag
Caption: TRNT. Table 4 summarizes the cancers and the targeted Ags. Based on mAbs ( **Table 5**)  Radiotheranostic agents in hematological cancers, based on monoclonal antibodiesTherapeuticCD20CD22CD33CD38CD37CD138CD45CD123CD66Cd37EphA3IL-2 receptorCD30

Paper: PMC9294596
